Paper: PMC11016938
Gene lists read by software from the paper's tables and supplementary files (Rummagene). Names were converted to human gene symbols, whatever the organism studied; row order is not kept.

Column: CTM2-14-e1643-s001.docx-2-Testis-cancer-set_n_133_1
Genes (128): AIFM3 AMH ANAPC2 APAF1 AR BAK1 BCL2L11 CCN2 CD109 CD79A CD79B CDH2 CDK4 CDKN2D CENPE CKAP4 CLP1 CLPTM1L CLU CTAG1B CTCF CTCFL CTNNA3 CYP19A1 CYP1A2 CYP1B1 CYP3A4 CYP3A5 CYTH1 DAZL DCC DEPTOR DICER1 DMRT1 DNAH7 DNMT3B DROSHA E2F1 ENOSF1 ERCC2 ETV6 EXO5 FANCD2 FANCM FAS FGFR3 FOXL2 FSHR GAB2 GATA1 GATA4 GNRH1 GPER1 GPR160 GSTT1 HNF1B HSD3B2 IKBKB IMP3 INSL3 ITIH5 KAT6B KIT KNL1 LHCGR LHPP MAGEA1 MAGEA3 MAGEA4 MAGEB2 MC2R MCC MCF2 MCM3AP MDM2 MIB1 MUC5AC MYD88 NR5A1 NTHL1 PATZ1 PCDH10 PCNT PDE11A PDGFRA PITX1 PLEC PMF1 POU5F1 PPP1R13L PPP2R5A PRDM14 PRTG PSMB7 PTEN PTER PTPRC RAD52 RXFP2 SALL4 SCGB3A1 SDHA SLC43A1 SLC5A5 SNRPN SNX29 SOX1 SOX17 SP1 SPRY4 SRY TEX14 TFCP2L1 TFDP2 TIPIN TKTL1 TMT1A TNXB TOP1 UCK2 WDR73 ZFP42 ZFP64 ZFPM1 ZNF217 ZNF257 ZNF728 ZWILCH

Column: CTM2-14-e1643-s002.xlsx-Foglio2-Unnamed_4; CTM2-14-e1643-s002.xlsx-Foglio2-Unnamed_5; CTM2-14-e1643-s002.xlsx-Foglio2-Unnamed_9
Genes (46): ADARB2 APC2 C17orf113 CCDC8 CEBPE CILP2 CLDN23 CLDN9 CLIC3 CYP26C1 DLGAP2 EBF3 FAM171A2 FAM50B FHAD1 GCSAML GDF7 GFPT2 GREM2 HCN2 HSPB6 IAH1 LHX6 MLC1 MTMR4 MUC4 NFIX NINJ2 NXN PISD PPFIA3 PTCHD3 PTPRS RIPPLY3 SACK1H SHANK2 SLC4A8 TM4SF1 TMPRSS3 TNFSF14 TP73 TSSK6 ZNF331 ZNF385C ZNF765 ZSCAN5A

Column: CTM2-14-e1643-s002.xlsx-Foglio2-Unnamed_15
Genes (14): APC2 CCDC8 CEBPE CYP26C1 EBF3 LHX6 MLC1 NFIX NXN PISD SACK1H SHANK2 SLC4A8 TMPRSS3
